Gene lists read by software from the paper's tables and supplementary files (Rummagene). Names were converted to human gene symbols, whatever the organism studied; row order is not kept.

Genes (6): GAPDH, CCN2, PTX3, NPPB, BMF, ANKRD1
Column: ADVS-12-e03277-s002.docx-0-Unnamed_0

Paper: PMC12752627
